Paper: PMC12585966
Source: Rummagene, which extracts columns of genes from supplementary tables. Genes are given as human symbols even where the study used another organism, and not in the table's order.

Column: fimmu-16-1637768.nxml-Table_2-Target_gene_name
Genes (41): ADA, ADK, ADSL, AK1, AK2, AK4, AMPD1, CAD, DCK, DGUOK, DPYD, DPYS, DTYMK, DUT, GART, GDA, GLRX, GMPR, GSR, ITPA, KRAS, LHPP, NT5C, NT5C2, NT5E, NUDT1, NUDT15, NUDT16, NUDT18, PAICS, RRM1, RRM2, RRM2B, SAMHD1, TK1, TK2, TXNRD1, TYMP, TYMS, UMPS, XDH
